Source: Rummagene, which extracts columns of genes from supplementary tables. Genes are given as human symbols even where the study used another organism, and not in the table's order.

Genes (761): ABCB8 ABHD12 ABHD2 ABHD3 ACAD8 ACTL6A ACTR3 ACY3 ADAM28 ADAP2 ADPGK AGTPBP1 AHCYL2 AHI1 AIDA AIP AKAP1 AKAP8L AKT2 AKTIP ALDOA ALG13 ANAPC10 ANKAR ANKRA2 ANKRD40 ANP32E ANXA2 ANXA3 ANXA4 AOAH AOPEP APLNR APLP2 APMAP APOL1 APPL1 AQP4 ARHGAP24 ARL6IP6 ARMC3 ARRB1 ASAP3 ASB1 ASCL1 ASXL1 ATG13 ATG7 ATP1A3 ATP1B2 ATP1B3 ATP2B1 ATP5F1B ATP5MC3 ATP6V0B ATXN10 AURKAIP1 AXL B2M BARD1 BAX BAZ1A BBX BCAT2 BEGAIN BET1 BICDL1 BKGD BLCAP BMAL1 BRD8 BSDC1 BTBD10 BTN3A1 BTN3A2 BUD31 C14orf39 C18orf21 C1D C1orf159 C2CD5 C3orf18 C5orf22 C7 CA2 CABLES1 CABP1 CADPS CALR CAMK2G CAMTA2 CAPRIN1 CARD8 CAST CBLL1 CBR4 CCAR1 CCAR2 CCDC102B CCDC126 CCDC149 CCDC186 CCDC57 CCDC91 CCDC93 CCN2 CCNB1IP1 CCNI CCSER2 CCT5 CD37 CD44 CD63 CD74 CDC40 CDH18 CDK10 CDK16 CDK5RAP1 CDKN2AIP CDT1 CENPO CEP164 CEP41 CEP83 CEP85 CEPT1 CETN3 CFL1 CHD6 CHD7 CHD8 CHMP7 CHN2 CHST12 CLCN3 CLEC16A CLK1 CLNS1A CLUH CNN2 CNOT1 CNOT2 CNTN5 COG5 COMTD1 COX14 CPLX1 CPNE3 CPNE4 CPNE6 CRACDL CRTC3 CSRP1 CSRP2 CTNNA1 CTPS1 CTSB CTSF CTXN1 CUL2 CUL4A CXXC5 CYB5R2 CYP11A1 DAPK3 DBI DBNDD1 DCP1A DCP1B DDAH1 DDIT4 DDR2 DDX25 DDX39A DDX55 DEAF1 DGCR8 DGKA DHX9 DISP1 DKC1 DMTN DNAH17 DNAJA2 DNAJB1 DNAJC1 DNASE1 DOCK6 DPH7 DRICH1 DTWD1 DYNC1I2 DYNLRB2 ECHDC1 EDC3 EGFLAM EIF2D EIF3G EIF4A2 EIF5 ELAPOR1 ELAVL4 ELK3 ELOVL6 EMC1 EML1 ENAH ENO1 ENSA EOLA2 EPB41L3 EPM2AIP1 EPS8 ERCC3 ESAM ETNK2 ETV1 EXOC4 EYA3 FAM107A FAM114A2 FAM184A FARP2 FARSB FAXC FBLN2 FBXL12 FBXO15 FBXO25 FBXO9 FCGRT FCHO1 FCHSD2 FEZF2 FKBP14 FLII FLYWCH1 FOLR2 FOXP2 FTH1 FYB1 G3BP1 GABPB2 GABRE GABRG2 GABRG3 GALK2 GARNL3 GFAP GGCT GHDC GHRHR GJA1 GLUL GMFB GNPNAT1 GOLGA2 GOLM2 GON4L GORASP1 GPATCH4 GPC5 GPHRA GPSM2 GPX8 GRIPAP1 GSDME GTF3C3 GZF1 H1-0 HAMP HAT1 HAUS2 HDAC2 HDAC3 HIPK3 HMGCLL1 HMGCR HMOX1 HNRNPA2B1 HNRNPC HPSE2 HSD3B7 HSP90AA1 HSPB1 HSPBP1 IARS1 IARS2 IBTK IFT88 IFTAP IGFBP5 IKBKB IL16 ILKAP IMMT ING5 INTS14 IP6K2 IRF1 IRF8 ITGB1 ITGB2 ITGB4 ITGB7 ITM2C KCNIP3 KCNK7 KCNN3 KDELR1 KIAA1755 KIF5A KIFAP3 KLF6 KLF7 KLHDC3 KLHL7 KNTC1 KRI1 KRR1 LARP7 LCP2 LDAF1 LEMD2 LETM2 LGALS8 LGMN LIG1 LIMD2 LIN52 LIN7B LMBR1L LONP2 LPP LRRC14 LRRC27 LRRC8B LSG1 LSM8 LSP1 LUC7L3 MAD1L1 MADD MAN2B2 MAN2C1 MAP2K4 MAP2K5 MAP3K4 MAP4K2 MAPK8IP1 MAPKAP1 MARCHF7 MARCKS MASP1 MATR3 MBNL1 MCCC1 MCEE MCTP1 MED14 MED29 MEIS1 METAP1D METTL9 MIB2 MICAL2 MINDY3 MKRN1 MKS1 MOB1A MPHOSPH6 MPPED2 MPRIP MRAS MRE11 MRPL24 MRPL36 MRPL52 MRTFA MSRA MT-ND6 MTERF1 MTF2 MTFMT MTRR MYL12A MYLK MYO1C MYO1E MYOM1 NAA25 NAA38 NADSYN1 NAGPA NARS2 NAT9 NCAPD2 NCAPD3 NDN NDUFAF6 NDUFB5 NELFA NFASC NFIX NFU1 NFYC NKAIN2 NOL8 NONO NOP58 NPLOC4 NR1H2 NR4A1 NRG4 NRP2 NSMAF NSRP1 NT5C3A NUBPL NUDT7 NUP107 NUP214 NUP85 NUPR1 NVL OCIAD2 ODF2L OPA1 OPHN1 OPTN OR4K2 OSBPL8 P3H4 P4HA2 PAX6 PBX1 PCOLCE PCSK6 PCYT2 PDCD10 PDCD6IP PDE2A PDE4D PDE4DIP PDE8A PDE9A PDK4 PDPK1 PELP1 PEX11B PEX16 PFKFB3 PHACTR4 PHF20 PHF21A PHLDB1 PIANP PICALM PIGH PIK3C3 PIK3R1 PIP4K2C PKMYT1 PLAA PLCG1 PLOD2 PLPP1 PLSCR1 PLXNB2 PNKP PNN PNP POGZ POLB POLD3 POLE4 POLG POLR2E POMT2 PON3 POU2F2 PPA2 PPCDC PPIB PPM1A PPM1F PPM1N PPP1R12A PPP1R13B PPP2R1A PPP4R1 PPP6R3 PRDX6 PRELP PRKCA PRKCZ PRKRIP1 PRMT7 PRRG2 PSMA4 PSMB5 PTPN18 PUF60 PUS1 PXYLP1 PYROXD2 QDPR QTMAN R3HDM1 RAB3A RACGAP1 RALGAPA1 RAPGEF4 RBBP4 RBL2 RBPJ RBX1 RCHY1 RELA RER1 RFC5 RFX5 RGS3 RHPN2 RIPOR1 RIT1 RLBP1 RMC1 RMP64 RNASEH2B RNF10 RNF175 RNF187 RNFT2 RP9 RPE RPL28 RPL37 RPL6 RPS2 RPS3 RRM2B RSL1D1 RUSF1 S100A6 SAFB SAMD4B SAMSN1 SAP18 SARAF SAT1 SBF1 SCAP SCARB1 SCIN SCPEP1 SEC11C SEC13 SEC62 SELENOO SELENOW SELL SERHL2 SETD5 SF3B1 SFN SGSM1 SGTA SH3GLB2 SH3TC1 SLC11A2 SLC15A2 SLC15A3 SLC1A3 SLC25A13 SLC25A44 SLC2A1 SLC2A3 SLC35D4 SLC38A2 SLC39A12 SLC39A14 SLC4A2 SLC52A3 SLC6A15 SLCO1A2 SMAP2 SMARCA2 SMC5 SMC6 SMTN SNRPA1 SNU13 SNX13 SON SORBS3 SPARCL1 SPATA7 SPDL1 SPG7 SPOUT1 SPP1 SPPL2A SREK1 SRRM1 SRRT SRSF11 SRSF7 SS18 ST3GAL4 ST6GAL1 ST6GALNAC1 STAMBP STARD3 STAT6 STIM1 STIM2 STING1 STMN4 STRAP STXBP3 STYXL1 SUGP2 SUPT20H SUPV3L1 SURF2 SYBU SYCE1 SYT1 SYTL1 TAF12 TAF1C TAGLN TAGLN2 TAGLN3 TANK TARBP2 TARDBP TASOR TBCK TCAIM TCP11L2 TDRKH TDRP TERF1 TERF2IP TFDP1 THBS3 THRB TIGAR TJAP1 TLE3 TLR5 TM6SF1 TM7SF3 TMCC1 TMED2 TMEM116 TMEM259 TMEM267 TMEM38A TMEM70 TMX3 TNFAIP6 TNFRSF1B TNKS TNPO1 TNRC6A TNRC6B TNS3 TOMM40 TOP2B TP53BP1 TPCN1 TPM1 TPM2 TPM4 TPP1 TRAF4 TRAP1 TRAPPC11 TRIM33 TRIM41 TRIM56 TRMT1 TRMU TRO TSPYL2 TTC3 TTC5 TTLL7 TUBA1B TYROBP U2SURP UBC UBE2D3 UBE2E1 UBE2G1 UBE2I UBE3B UBFD1 UBL7 UBTF UBXN4 UCHL1 UHRF2 UNC45A UNC93B1 UQCC1 URI1 USO1 USP10 USP33 USP39 USP40 USP54 USP8 VDAC1 VPS11 VPS35 VPS37A VRK2 VWA1 WAC WASHC5 WBP2 WDR45B WDR70 WIPI2 WNT7A WRAP73 XPO6 XRRA1 XYLT2 YME1L1 ZBTB38 ZBTB45 ZC3H8 ZCCHC7 ZCWPW1 ZFAND6 ZFP36L1 ZFR2 ZHX3 ZNF143 ZNF280D ZNF322 ZNF326 ZNF350 ZNF528 ZNF532 ZNF609 ZNF638 ZNF644 ZNF677 ZNF682 ZNF704 ZNF710 ZNF98 ZSCAN5A
Column: 41598_2018_20959_MOESM2_ESM.xlsx-Supplementary_Table_S7-Unnamed_17
Caption: Supplementary Dataset 1

Genes (353): ABL1 ACTR10 ACTR1A ADAM22 ADAM28 ADAM7 AP2S1 ARG1 ARHGAP26 ARID1A ARL4C ATF7IP ATP2A2 ATP2B1 ATP2B2 ATP6V1B2 ATP6V1C1 ATP8A2 ATP8B1 ATRNL1 ATRX ATXN10 AZIN1 B4GALT6 BCL6 BECN1 BEX1 BNC2 BRAP BSN CALD1 CALML4 CAMK2B CAMK4 CAMKK2 CAMSAP1 CASP8 CAT CAVIN3 CCNL1 CCT2 CD44 CD99 CDC27 CDC37L1 CEACAM1 CEP350 CEP76 CERS6 CHFR CHKA CHL1 CHMP2B CHN1 CHORDC1 CLN8 CLTC CNGB3 CNKSR2 CNOT6 CORO2A COTL1 CPSF6 CRH CSF3R CSNK1G2 CSNK1G3 CYB561 CYLD CYRIA DBT DCTN4 DDX24 DENND1B DLG2 DLGAP1 DLGAP2 DNASE2B DSEL DTNA DYNC1LI1 EDNRA EGFR EIF1 EIF5A2 ERAP1 ERBB4 ERC2 ERG ESRRG EXTL2 FAM110B FBXO34 FHOD3 FKBP3 FOXD1 FRMD4A FYCO1 G3BP1 GABARAPL2 GABRA5 GALNT14 GLI2 GLIPR1 GNAO1 GOLGA4 GOSR2 GOT2 GRB10 GRIA1 GRIA2 GTF2H1 GTPBP4 GYG2 HBS1L HIF3A HIPK2 HK1 HLF HMGB3 HSPA5 HSPH1 HTT IDE IER2 IFFO2 IFI16 IFRD2 IRX4 ITGA5 ITGA6 ITGB3 ITGB4 ITPRIP JAK1 KALRN KCNJ3 KHNYN KIF3C KIF5B KLF12 KLHL20 KMT2A KPNA1 LARP4B LCAT LGI1 LIN28B LIN7C LPP LRRFIP1 LYN MAP1LC3B MAPK1 MARK1 MAST3 MAU2 MCF2L MED28 MFAP3L MFHAS1 MICAL1 MICAL3 MKRN3 MLLT11 MNT MRPS23 MRTFB MSH2 MTHFD1 MYH10 MYH11 MYO10 NADK NAGPA NAPG NAV3 NCALD NCKAP1 NDE1 NDFIP1 NECAP1 NEUROD1 NEUROD6 NFAT5 NFIB NFYB NIF3L1 NKTR NPTXR NR3C2 NR5A2 NRP2 NRXN3 NSL1 OGDH OLFML1 OXR1 PABPC1 PAIP1 PAPOLA PARP8 PAX3 PCDH17 PDCD10 PDE6D PDGFRB PDZK1 PEX11B PEX3 PFN2 PGM3 PHACTR2 PIK3R4 PLCG1 PLXNA2 PNMA1 POLR2B POLR2C PPFIA1 PPID PPP1R12A PPP1R13L PPP1R2 PPP3CB PPP3R1 PRKAR1A PSD3 PSMD7 PSME3 PTPRB PTPRK QKI R3HDM1 RAB11A RAB14 RAB15 RAB22A RAB23 RAI14 RALGPS1 RANBP9 RAP2C RARS2 RASA1 RASAL2 RASGRP3 RASL12 RBFOX1 RBM5 REEP1 REEP5 RETSAT RHOB RHOF RIMBP2 RIMS1 RIOK3 RNF146 RNMT RPRD1A RPS6KA2 RRAD RRAGB SBF1 SCD SCN8A SEC23A SEC24B SEC62 SEMA3A SEPTIN3 SETD5 SEZ6L SIAH2 SIGLEC6 SLC12A5 SLC35D2 SLC44A1 SMARCA1 SNX10 SNX2 SNX27 SNX3 SORCS3 SPAG9 SPEN SRGAP3 SSX2IP STAG2 STC1 STK17B STX6 STXBP1 SUCLG2 SUPT3H SYNGR3 TAOK1 TASP1 TBC1D2B TCP11L1 TIMM17A TIMP3 TLL2 TM2D1 TM2D3 TMC7 TMED2 TMEM41B TMEM97 TNFAIP2 TNFRSF10B TNPO1 TNPO3 TNRC6A TRAM2 TRO TSPYL4 TTC28 TUBGCP5 TUSC3 UBE2G1 UBE2H UBE2I UBE2J1 UBE2V2 UBL3 UBN1 USP48 VAPA VAV3 VIM VPS13C WASHC4 WDR12 WDR7 WNT5A WWTR1 YAF2 YTHDC1 YWHAE YWHAZ ZBTB10 ZC3H15 ZCCHC24 ZDHHC17 ZEB2 ZFAND5 ZFP36L2 ZFPL1 ZNF184 ZNF207 ZSCAN18
Column: 41598_2018_20959_MOESM2_ESM.xlsx-Supplementary_Table_S8-Predicted_and_validated_miR_30a-5p_and_miR_335_target_genes_produced_by_microarray_meta_analysis
Caption: Supplementary Dataset 1

Genes (82): ABL1 AP2S1 ARG1 ATP2A2 ATP6V1B2 ATP6V1C1 ATP8A2 ATRX ATXN10 BECN1 CAT CAVIN3 CD44 CSNK1G2 CSNK1G3 DYNC1LI1 EGFR EIF1 FOXD1 G3BP1 GABARAPL2 GLIPR1 GTF2H1 HK1 IFRD2 ITGA6 ITGB4 ITPRIP KIF5B KPNA1 LARP4B LRRFIP1 MAP1LC3B MAPK1 MLLT11 MYO10 NAPG NCKAP1 NDE1 NDFIP1 NEUROD1 OGDH PABPC1 PAIP1 PDCD10 PEX11B POLR2B POLR2C PPID PPP1R12A PPP3R1 PTPRK RAB14 RARS2 RBFOX1 RBM5 REEP5 RETSAT RHOB RHOF RPRD1A SCD SEC23A SEC24B SEC62 SMARCA1 SNX3 TIMM17A TMED2 TMEM41B TNFAIP2 TNFRSF10B TNPO3 TNRC6A UBE2H UBL3 VIM WDR12 WNT5A YWHAE YWHAZ ZFPL1
Column: 41598_2018_20959_MOESM2_ESM.xlsx-Supplementary_Table_S8-Unnamed_4
Caption: Supplementary Dataset 1

Genes (394): ABAT ABCA8 ABLIM1 ACO2 ACOT11 ACSL3 ACTR10 AJAP1 AKAP9 ALDH6A1 ALDOC APAF1 APOC1 ARF4 ARHGAP5 ASAP3 ASIC4 ASTN1 ASXL1 ATP10A ATP10B ATP1B1 ATP2B4 ATP6V0A1 B4GALT6 BCL6 BIN1 BMAL1 BMP2 BNC2 BPTF BRCA1 BSN BTBD8 BTN2A1 C1QTNF1 CA12 CABP1 CAMKK2 CCDC33 CCNG2 CD248 CD36 CDC40 CDC42BPA CDC42EP4 CDH5 CDH7 CDK19 CDKN1C CDKN2C CDS1 CEACAM1 CEL CEP350 CFP CHFR CHL1 CHN1 CHRM3 CHST6 CITED2 CLCN3 CLCN6 CLIP3 CLMN CNIH3 CNMD COL4A5 COL5A2 COL6A1 CPNE6 CPSF6 CRIP2 CRNKL1 CRTAM CRYGS CSF3R CTDSP2 CXCL2 CYB561 CYP26A1 CYRIA CYSLTR1 DDIT3 DDN DEFA4 DENND6B DIP2A DLG2 DLG3 DLX5 DNAH3 DNASE2B DOCK6 DOCK9 DOP1B DST DTNA DYNC1I1 E2F5 EGFR EIF4EBP2 EIF5A2 ELP4 ENO2 ENPEP ENTPD3 EPCIP ERAP1 ERBB4 ETS2 ETV1 ETV5 F11R FADS2 FAM110B FAM114A1 FANCA FCGRT FDFT1 FKBP1B FLT1 FOLR2 FTCD FZD10 GABBR1 GABRA1 GDE1 GDF15 GFAP GJA4 GLG1 GLS GNA14 GOLGA8A GPR22 GPR37 GRB10 GRIA1 GSN GSPT1 GTPBP4 HES1 HIP1R HMGB3 HMGCR HPCAL4 HS6ST3 HSD17B3 HSD17B7 HSPA5 HSPB2 HTR2A ID4 IFI16 IFITM1 IL11RA IMPDH2 INPP5F IPPK IRF1 ISG20 ITGB4 ITGB5 ITGB8 ITPRIP JUND KALRN KIF13B KIRREL1 KLF12 KLF7 KLHL17 KMT2A KPNA1 LEMD3 LIN7A LMBRD1 LMBRD2 LMTK1 LRRC32 LSR LYL1 LYPD3 LZTFL1 LZTS2 MAB21L2 MAFF MAN1A1 MAP1LC3B MAP2 MAP2K1 MAP2K5 MAPK4 MARK4 MAT2B MCPH1 MED6 MERTK MLC1 MPDZ MRPS16 MRPS35 MTMR9 MTUS1 MUC1 MYO16 MYT1L NAB1 NCAM2 NDFIP1 NDUFA2 NDUFS1 NDUFS3 NFAT5 NFKBIA NFYB NIPSNAP1 NKTR NLGN4Y NME1 NMNAT2 NNT NOL4 NPAS1 NR3C2 NR5A2 NRIP2 NRP2 NSG2 NT5DC3 NTRK2 OGDH OGDHL OSBP OSMR OTOR OTUB2 P2RY6 PADI4 PAK3 PBXIP1 PCMT1 PCMTD1 PDE2A PDLIM4 PDZD2 PEG3 PGF PGM3 PIK3C2A PIK3CA PIM1 PJA2 PLAT PLCE1 PLEKHA4 PLEKHB1 PLEKHF1 PLEKHG3 PLK3 PLXDC2 PMEPA1 POLB POP7 PPFIBP1 PPIH PRG3 PSD3 PSMB2 PSMC3IP PTAFR PTK2B PTPRB PTPRN2 PTPRT RAB3C RAPGEF3 RARRES2 RASA1 RASGRP1 RBCK1 RBM6 RFX3 RGS4 RHBDF2 RHOB RHOG RHOQ RHOT1 RNF186 RPAIN RPN2 RPS6 RPS6KA2 RRAD RUFY2 RXRB SASH1 SCARB1 SCD SCG3 SCN3B SDCCAG8 SDF2L1 SEL1L SELPLG SERPINA3 SERPINB1 SF3A2 SFRP1 SKAP2 SLAMF1 SLC12A7 SLC17A7 SLC19A1 SLC1A1 SLC25A44 SLC2A13 SLC2A3 SLC35A2 SLC44A1 SLC6A12 SLC6A8 SLC9A9 SLITRK2 SMARCA2 SNAP25 SNAP91 SNCB SND1 SNED1 SORBS2 SORCS3 SOX17 SOX5 SPAG9 SPATA2 SPCS1 SPN SPRED1 SQLE SRPK3 SSPN SSX2IP STAG2 STX1A SYN1 SYNGR3 SYNJ1 SYP SYT1 SYT12 TCF7L1 TENM4 TERT TF TFCP2 TFPI TIMP3 TM2D1 TMC6 TMEM25 TMEM41B TMOD1 TNFAIP2 TNFRSF9 TNS1 TRAF3IP3 TSHR TTLL1 UBAP2L UBE2G1 UBE3B UBN1 URB1 USH1C VAMP5 VAPA VPS8 WASHC4 WIF1 WWTR1 YAF2 ZBTB10 ZBTB20 ZCCHC24 ZDHHC14 ZEB2 ZMPSTE24 ZNF160 ZNF451 ZNF467
Column: 41598_2018_20959_MOESM2_ESM.xlsx-Supplementary_Table_S8-Unnamed_6
Caption: Supplementary Dataset 1

Genes (274): ABAT ABCA8 ABLIM1 ACSL3 ALDOC APAF1 APOC1 ARHGAP5 ASAP3 ASIC4 ASTN1 ATP10A ATP10B ATP2B4 ATP6V0A1 B4GALT6 BCL6 BIN1 BMAL1 BMP2 BPTF BRCA1 BSN BTN2A1 C1QTNF1 CA12 CABP1 CCNG2 CD36 CDC42BPA CDC42EP4 CDH5 CDK19 CDKN1C CDS1 CEL CFP CHL1 CHRM3 CHST6 CITED2 CLCN3 CLCN6 CLIP3 CLMN CNIH3 CNMD COL4A5 COL6A1 CPNE6 CRIP2 CRTAM CRYGS CTDSP2 CXCL2 CYB561 CYP26A1 CYRIA CYSLTR1 DDIT3 DDN DEFA4 DENND6B DIP2A DLG2 DLG3 DLX5 DNAH3 DNASE2B DOCK6 DOCK9 DOP1B DST DYNC1I1 E2F5 EGFR ENTPD3 EPCIP ERAP1 ETV1 ETV5 F11R FADS2 FAM114A1 FCGRT FDFT1 FOLR2 FTCD FZD10 GABBR1 GABRA1 GDF15 GFAP GLG1 GLS GNA14 GOLGA8A GPR22 GPR37 GRB10 GRIA1 GSN HIP1R HMGB3 HMGCR HS6ST3 HSD17B3 HSD17B7 HSPA5 ID4 IFI16 IFITM1 INPP5F ISG20 ITGB4 ITGB5 ITGB8 ITPRIP JUND KALRN KIF13B KIRREL1 KLF7 KLHL17 KMT2A LEMD3 LIN7A LMBRD1 LMBRD2 LMTK1 LRRC32 LYL1 LYPD3 LZTFL1 LZTS2 MAFF MAN1A1 MAP1LC3B MAP2 MAP2K5 MAPK4 MARK4 MCPH1 MERTK MLC1 MPDZ MTUS1 MUC1 MYT1L NAB1 NCAM2 NFAT5 NFKBIA NIPSNAP1 NKTR NLGN4Y NNT NOL4 NPAS1 NR3C2 NRIP2 NRP2 NSG2 NT5DC3 NTRK2 OGDH OGDHL OSBP OSMR OTOR OTUB2 PADI4 PAK3 PBXIP1 PCMTD1 PDE2A PDLIM4 PDZD2 PEG3 PIK3C2A PIK3CA PIM1 PJA2 PLAT PLCE1 PLEKHA4 PLEKHB1 PLEKHF1 PLEKHG3 PLK3 PPFIBP1 PRG3 PTAFR PTK2B PTPRN2 PTPRT RAB3C RAPGEF3 RARRES2 RASA1 RASGRP1 RBCK1 RFX3 RHBDF2 RHOB RHOQ RHOT1 RNF186 RPS6KA2 RRAD RUFY2 RXRB SASH1 SCD SCG3 SCN3B SDCCAG8 SDF2L1 SEL1L SELPLG SERPINA3 SERPINB1 SFRP1 SKAP2 SLC12A7 SLC17A7 SLC1A1 SLC2A13 SLC2A3 SLC6A12 SNAP91 SNCB SNED1 SORBS2 SORCS3 SOX5 SPAG9 SPRED1 SQLE SRPK3 SSPN STX1A SYN1 SYNGR3 SYP SYT1 SYT12 TENM4 TERT TF TFPI TIMP3 TMC6 TMEM25 TMEM41B TNFAIP2 TNFRSF9 TNS1 TSHR TTLL1 UBN1 URB1 USH1C VAMP5 VPS8 WASHC4 WIF1 WWTR1 ZBTB10 ZBTB20 ZCCHC24 ZDHHC14 ZNF451 ZNF467
Column: 41598_2018_20959_MOESM2_ESM.xlsx-Supplementary_Table_S8-Unnamed_10
Caption: Supplementary Dataset 1

Paper: PMC5859169 (part 4 of 4)
